Source: Rummagene, which extracts columns of genes from supplementary tables. Genes are given as human symbols even where the study used another organism, and not in the table's order.

Genes (67): CLEC5A, CENPV, PERP, CNKSR3, BRIX1, CA13, NUSAP1, CEP192, SNRPG, OXCT1, PPRC1, DDX10, CREG1, ACTL6A, MED20, PODXL, KIF11, MORC2, COX10, ATP6V0A4, ERRFI1, PRPF3, FANCL, TIPIN, WNK2, GLMN, TAF2, ACE2, SOX4, YWHAQ, ZNF707, UBE2Q1, LAMC2, ENTREP3, ORC3, TPR, POLR3C, TRPV6, BARX2, RACGAP1, SMC4, PDZK1IP1, ATAD5, MRPL9, POGK, RCL1, NT5DC2, PUF60, RNF220, EBNA1BP2, GALNT18, KRT15, PSMD12, COPA, AQP5, SORBS2, MSL3, UBE2T, UCHL3, SOX9, LMNA, ANKS1A, ARHGEF2, ZNF232, AHCTF1, ETV4, PSTPIP2
Column: pone.0168770.s006.docx-0-Modulator_gene
Caption: the ZR751 cell line without affecting proliferation of the HB2 cell line (Fig 5, **S3 Table**)  MINDy-identified modulator genes showing statistically significant impact on proliferation of ZR751 cells compared to control.(DOCX)  Click here for additional data file

Genes (185): MRPS21, POLR3C, COPA, PDZK1IP1, DHX33, NUSAP1, POLD3, ACTL6A, VTCN1, MRPL2, CARS2, UBE2T, OXCT1, FLAD1, ZNF707, CD1A, MRPL9, CDK18, AARD, SUMO3, DSG2, VPS54, ACE2, KIF11, PLEKHG6, NFIX, ANKS1A, VRK2, TSPAN6, SPTBN2, TIPIN, BRIX1, TRPV6, PEX13, BAIAP2L1, ABCB10, PTPRK, PHLPP1, SLC28A3, LAMC2, PANK1, EFNA4, SERBP1, PERP, FANCG, ENTREP3, EPRS1, ZBTB24, CITED4, CCDC14, AHCTF1, UNG, ZFP82, ERRFI1, USP13, FOXP4, FJX1, MIIP, TOP2A, RCAN3, GALNT18, PSTPIP2, UCHL3, XPO6, RAD54B, ORC3, MSL3, SMC4, NDC1, CEP192, ETV4, SYNCRIP, ATP6V0A4, ST6GALNAC5, CENPV, RGS10, BRAF, SNRPG, C6orf89, ZNF696, TUSC3, TFAP2C, NEK2, MED20, CENPF, RNF220, NCAPD3, SGO2, LCLAT1, THNSL1, NT5DC2, DSP, LMNA, PUF60, PLXNA1, SOX4, GRHL1, PRSS3, MYBPH, SLC43A2, TJP2, ATAD2, MORN3, TSEN15, PPRC1, CLPX, SERTAD2, BARX2, ST14, CHMP1B, SLC37A3, SMPDL3B, MRPL14, ADGRG1, DDX10, EBNA1BP2, POGK, FANCL, CHMP4C, KDELR3, C1orf74, PI4K2B, DDX11, PPFIA4, GLMN, AQP5, YWHAQ, CLEC5A, CA13, IARS1, NUDT19, PRPF3, WNK2, PODXL, TAF2, GLYATL2, TIFA, CNKSR3, ZNF232, MORC2, PLCE1, RGN, DHX36, ATAD5, RCL1, MPZL1, PBK, ARHGEF2, MESP1, SEH1L, KRTCAP3, KRT15, MT1G, ITGA6, PAM, COQ3, ZDHHC13, VANGL2, TPR, PSME4, ECT2, FANCI, RBM34, CCDC9B, CREG1, PRPS2, LRFN4, PRSS16, IRF6, MDC1, PFN2, SOX9, PSRC1, RACGAP1, UBE2Q1, COX10, TROAP, RTKN, TARBP1, GRB14, SESN3, SORBS2, SLC6A9, PSMD12, CIART
Column: pone.0168770.s005.xlsx-Sheet1-MODULATOR
Caption: a total of 189 positive post-transcriptional modulators of SPDEF and FOXA1 to be tested (**S2 Table**)  Modulator list.(XLSX)  Click here for additional data file

Genes (191): PRPS2, SMPDL3B, GLYATL2, SLC6A9, TAF2, NCAPD3, VGLL4, AQP5, SOX9, FOXP4, PDZK1IP1, GRB14, CREG1, RACGAP1, DDX10, TOP2A, TROAP, MDC1, RCAN3, SLC28A3, MORC2, ATAD2, XPO6, TRIP6, ORC3, PSME4, FOXA1, PPRC1, PANK1, MIIP, SORBS2, CHMP4C, LAMC2, SPDEF, SLC37A3, KIF11, GLMN, CNKSR3, POGK, ZNF232, OXCT1, MSL3, COQ3, MPZL1, ARHGEF2, USP13, DHX36, ENTREP3, RNF220, TJP2, AHCTF1, PPFIA4, RGS10, MRPL2, SERTAD2, CENPV, RGN, FANCG, MORN3, FLAD1, PUF60, RBM34, YWHAQ, ANKS1A, BRAF, TIPIN, UCHL3, ST6GALNAC5, PEX13, UBE2Q1, MRPL14, EFNA4, NDC1, SNRPG, LMNA, PBK, POLD3, SGO2, SOX4, PLEKHG6, ATAD5, PRSS16, WNK2, ZBTB24, FJX1, DSG2, EPRS1, CDK18, PHLPP1, SPTBN2, VRK2, MED20, SEH1L, SERBP1, FANCI, VTCN1, ACE2, PLCE1, BRIX1, GRHL1, PTPRK, SYNCRIP, GALNT18, COPA, DSP, PRSS3, MYBPH, DNAJA1, PRPF3, CARS2, SESN3, CLEC5A, VPS54, THNSL1, SUMO3, TSPAN6, PSMD12, ZNF707, UNG, C1orf74, CEP192, EBNA1BP2, ZNF696, FANCL, PERP, KDELR3, CCND1, PI4K2B, UBE2T, RTKN, CIART, PSRC1, ST14, CENPF, NUDT19, NFIX, TPR, PAM, TFAP2C, NUSAP1, ABCB10, PSTPIP2, PLXNA1, BAIAP2L1, ZDHHC13, CA13, AARD, TSEN15, ITGA6, PFN2, ATP6V0A4, PODXL, C6orf89, BCKDHA, ACTL6A, SMC4, CCDC9B, TRPV6, TUSC3, NT5DC2, KRTCAP3, ZFP82, MRPS21, CHMP1B, LCLAT1, ERRFI1, ECT2, CD1A, CLPX, ADGRG1, CITED4, DHX33, NEK2, RCL1, SLC43A2, RAD54B, ETV4, CCDC14, LRFN4, DDX11, MESP1, TARBP1, POLR3C, IRF6, IARS1, VANGL2, MRPL9, KRT15, BARX2, COX10, TIFA
Column: pone.0168770.s004.xls-Sequences_by_Ord_wShippingRack-Unnamed_4
Caption: analysis. The complete list of modulators against which siRNAs were targeted is available in **S1 Table**  siRNA plate layout.(XLS)  Click here for additional data file

Paper: PMC5173250
